Paper: PMC11464191
Gene lists read by software from the paper's tables and supplementary files (Rummagene). Names were converted to human gene symbols, whatever the organism studied; row order is not kept.

Column: v1.xml-Table_2-Gene
Genes (7): FGFR3 PIK3CA KRAS BRAF PTEN HRAS ERBB2
